Paper: PMC7408669
Source: Rummagene, which extracts columns of genes from supplementary tables. Genes are given as human symbols even where the study used another organism, and not in the table's order.

Column: jcm-09-02111.nxml--Genes
Caption: CMP group are indicated, and the estimated yield of diagnostic testing is summarized in **Table 2**  Genotype-phenotype correlation in non-syndromic cardiomyopathiesHCMSarcomere Thick filamentMYBPC3MYH6MYH7MYL2MYL3Thin filamentACTC1TNNC1TNNI3TNNT2TPM1Z-discACTN2ANKRD1BAG3CSRP3LBD3MYOZ2TCAPTTNDesmosomeDSC2DSFG2DSPJUPPKP2Intermediate filamentsDESNuclear membraneEMDLMNASYNE1OthersCAV3CRYABRYR2VCLPLN
Genes (30): ACTC1, ACTN2, ANKRD1, BAG3, CAV3, CRYAB, CSRP3, DES, DSC2, DSP, EMD, JUP, LMNA, MYBPC3, MYH6, MYH7, MYL2, MYL3, MYOZ2, PKP2, PLN, RYR2, SYNE1, TCAP, TNNC1, TNNI3, TNNT2, TPM1, TTN, VCL
